Paper: PMC9896241 (part 3 of 4)
Gene lists read by software from the paper's tables and supplementary files (Rummagene). Names were converted to human gene symbols, whatever the organism studied; row order is not kept.

Column: bmjresp-2022-001391supp003.xlsx-DEG_IPF_P_vs_CTR_P-Ensembl_ID
Genes (2302): AARS1 AASS ABCA13 ABCA3 ABCB1 ABCC5 ABCC8 ABCD2 ABHD12B ABTB3 ACADL ACAN ACKR1 ACOT1 ACOXL ACR ACSL1 ACSM3 ACSM5 ACSS2 ACTA2 ACTC1 ACTG2 ACTMAP ACVRL1 ACY3 ADAM12 ADAM23 ADAM28 ADAMTS14 ADAMTS16 ADAMTS2 ADAMTS5 ADAMTS8 ADAMTSL1 ADAMTSL2 ADARB1 ADCY5 ADCY8 ADCYAP1 ADD2 ADGB ADGRA2 ADGRB2 ADGRD1 ADGRF1 ADGRF4 ADGRF5 ADGRG3 ADGRG5 ADGRL2 ADGRL3 ADH6 ADH7 ADHFE1 ADIPOR2 ADORA1 ADRA1A ADRA1D ADRA2A ADRB1 AFAP1L1 AFF2 AFF3 AGBL2 AGER AGR2 AGR3 AGRP AGTPBP1 AGTR2 AIM2 AJAP1 AJUBA AK4 AK7 AK8 AK9 AKAP14 AKAP19 AKR1B10 ALDH1A3 ALDH1L1 ALDH3A1 ALDH3B2 ALDH6A1 ALKAL1 ALOX12 ALOX15 ALOX15B ALPL ALPP AMOTL2 AMPD1 AMPD3 AMTN ANGPTL6 ANGPTL7 ANK2 ANKDD1B ANKFN1 ANKK1 ANKMY1 ANKRD1 ANKRD18B ANKRD2 ANKRD29 ANKRD33B ANKRD53 ANKRD65 ANKUB1 ANLN ANO1 ANO4 ANTXR1 ANXA3 ANXA8 AOC1 AOC2 AOC3 AOX1 APLNR APOA1 APOBEC3B APOBEC3H APOBEC4 APOBR APOH ARG1 ARHGAP15 ARHGAP22 ARHGAP31 ARHGAP39 ARHGAP40 ARHGAP6 ARHGEF10 ARHGEF25 ARHGEF26 ARID5B ARK2C ARMC2 ARMC3 ARMH1 ARMH2 ARRB1 ARSL ART1 ARTN ARX ASB2 ASB5 ASIC1 ASPG ASPHD2 ASPN ASRGL1 ASTN2 ATP12A ATP1A2 ATP1B2 ATP6V0D2 ATP8A1 ATP8A2 ATP8B4 AURKB AZIN2 AZU1 B3GALNT1 B3GNT3 B3GNT6 B3GNT8 B4GALNT2 B4GALNT4 BAAT BACE2 BAIAP3 BARX2 BBOF1 BBOX1 BCAR3 BCAS1 BCAT1 BCHE BCL11A BCL11B BCL2L14 BCO2 BDKRB2 BDNF BEND5 BEND6 BEST4 BHLHE22 BICC1 BIK BIRC5 BIRC7 BLVRB BMAL2 BMF BMP2 BMP4 BMP7 BMPR1B BNC2 BOC BPIFA1 BPIFA2 BPIFB1 BPIFB2 BRI3 BRINP3 BRSK1 BTG4 BTLA BTNL8 BTNL9 BUB1B C11orf16 C12orf75 C15orf62 C1QB C1QTNF2 C1orf115 C1orf141 C1orf198 C1orf210 C1orf54 C1orf87 C2 C20orf96 C21orf58 C22orf15 C22orf23 C2CD4A C3orf70 C4B C5AR2 C6 C6orf118 C6orf141 C6orf52 C7orf57 C8orf34 C9orf152 CA1 CA2 CA3 CA4 CABCOCO1 CABYR CACNA2D2 CACNA2D3 CACNG6 CADM4 CAMK1G CAMP CAMSAP3 CAPN11 CAPN13 CAPN5 CAPN6 CAPNS2 CAPS CAPS2 CAPSL CARD11 CARMIL1 CARMIL2 CASKIN2 CASP5 CASQ1 CASQ2 CASS4 CASZ1 CATIP CATSPERD CATSPERE CAV2 CAV3 CAVIN2 CBLN4 CBS CC2D2A CCBE1 CCDC13 CCDC136 CCDC138 CCDC141 CCDC146 CCDC148 CCDC157 CCDC160 CCDC17 CCDC170 CCDC181 CCDC184 CCDC187 CCDC190 CCDC191 CCDC24 CCDC3 CCDC30 CCDC33 CCDC34 CCDC40 CCDC60 CCDC68 CCDC74A CCDC74B CCDC78 CCDC81 CCDC85A CCK CCL11 CCL13 CCL14 CCL17 CCL19 CCL2 CCL21 CCL22 CCL26 CCL3 CCL3L3 CCL4L2 CCL5 CCL7 CCL8 CCN5 CCNA1 CCNA2 CCNB1 CCNB2 CCND2 CCND3 CCNE1 CCNO CCR7 CCR8 CD163 CD163L1 CD164L2 CD19 CD1A CD1B CD1E CD2 CD200 CD207 CD209 CD24 CD27 CD274 CD28 CD300LG CD302 CD3D CD3E CD48 CD5 CD5L CD6 CD70 CD79A CD79B CD8A CD8B CD96 CDC20 CDC25A CDC25B CDC42EP2 CDC45 CDCA2 CDCA3 CDCA7 CDH13 CDH2 CDH26 CDH3 CDH5 CDH6 CDHR3 CDHR4 CDKL5 CDKN2A CDKN2B CDKN3 CEACAM4 CEBPA CECR2 CEL CELSR2 CEMIP CEMIP2 CENPA CENPF CENPM CEP126 CEP128 CEP41 CEP55 CERKL CERS2 CFAP100 CFAP119 CFAP126 CFAP144 CFAP157 CFAP161 CFAP184 CFAP20DC CFAP210 CFAP251 CFAP263 CFAP276 CFAP298 CFAP299 CFAP300 CFAP43 CFAP44 CFAP45 CFAP46 CFAP47 CFAP52 CFAP53 CFAP54 CFAP57 CFAP58 CFAP61 CFAP65 CFAP69 CFAP70 CFAP73 CFAP74 CFAP77 CFAP90 CFAP91 CFAP95 CFAP96 CFB CFH CFI CGNL1 CH25H CHAC1 CHAD CHEK2 CHIT1 CHN1 CHODL CHP2 CHPT1 CHRD CHRDL2 CHRM1 CHRM2 CHRNA5 CHST6 CHST9 CIB2 CIBAR2 CILP2 CIMAP1B CIMAP3 CIMIP1 CIMIP2B CIMIP2C CIMIP5 CIMIP6 CITED1 CITED2 CKAP2L CKMT1A CKMT1B CLC CLCA2 CLCA4 CLCN4 CLCN5 CLDN1 CLDN10 CLDN16 CLDN18 CLDN2 CLDN22 CLDN5 CLEC10A CLEC11A CLEC14A CLEC4E CLEC4F CLEC9A CLIC2 CLIC5 CLIC6 CLMB CLSTN1 CLSTN3 CLU CLXN CMA1 CNFN CNGA4 CNIH2 CNN1 CNTD1 CNTN1 CNTN3 CNTN6 CNTNAP1 COBLL1 COCH COL10A1 COL14A1 COL15A1 COL17A1 COL1A1 COL1A2 COL22A1 COL24A1 COL26A1 COL3A1 COL4A4 COL4A6 COL7A1 COL8A2 COL9A2 COMP CORO2B CORO6 COXFA4L3 CP CPA3 CPA6 CPB2 CPE CPEB1 CPNE5 CPNE7 CPT1A CPT1C CPXM1 CPXM2 CR2 CRABP1 CRABP2 CRACR2A CRACR2B CRISP2 CRISPLD1 CRLF1 CROT CRTAC1 CRYM CSF2 CSF3R CSGALNACT1 CSPG5 CST1 CST2 CST5 CTH CTHRC1 CTLA4 CTSE CTSF CTSG CTSK CTSV CTXN1 CUBN CWH43 CXCL1 CXCL12 CXCL13 CXCL14 CXCL6 CXCL9 CXCR1 CXCR2 CXCR3 CXCR6 CXXC4 CYGB CYP1A1 CYP24A1 CYP27C1 CYP2A13 CYP2A6 CYP2C8 CYP2F1 CYP2J2 CYP2S1 CYP3A5 CYP4X1 CYP51A1 CYSLTR1 DAPK2 DAPL1 DAPP1 DAW1 DCDC1 DCDC2B DCLK1 DCST2 DCXR DDIT4L DDTL DDX11 DEF6 DEFA3 DEFA4 DEFB124 DENND3 DEPDC1 DEPDC1B DEPDC7 DERL3 DES DEUP1 DGKA DHCR7 DIO1 DIO2 DIRAS1 DIRAS3 DLC1 DLEC1 DLG2 DLGAP5 DLK2 DLX5 DNAAF1 DNAAF11 DNAAF3 DNAAF4 DNAAF6 DNAAF8 DNAH10 DNAH11 DNAH12 DNAH2 DNAH3 DNAH5 DNAH6 DNAH7 DNAH9 DNAI1 DNAI2 DNAI3 DNAI4 DNAI7 DNAJA4 DNAJB13 DNAJC12 DNAJC22 DNALI1 DNER DNM1 DNM2 DOC2A DOCK9 DOK5 DPCD DPEP1 DPYSL3 DRC1 DRC10 DRC11 DRC2 DRC3 DRC7 DRC9 DRD1 DRD5 DSC3 DSCAML1 DSEL DSG3 DTHD1 DTX1 DTX2 DTX3 DUOX1 DUOXA1 DUSP19 DUSP5 DUSP7 DUSP8 DYDC1 DYDC2 DYNC2H1 DYNLRB2 DYNLT2B DYNLT5 DZANK1 DZIP1 DZIP1L DZIP3 E2F8 EBF3 ECEL1 ECHDC3 ECM2 ECRG4 ECT2L EDA2R EDARADD EDNRB EFCAB11 EFCAB12 EFCAB6 EFHB EFHC1 EFNB1 EFNB3 EGF EGFL6 EGFLAM EGR3 EHD2 EID3 ELANE ELAPOR1 ELAPOR2 ELK3 ELOVL2 ELOVL4 EMP2 ENAM ENC1 ENKUR ENO4 ENPP5 ENTPD1 ENTPD2 ENTPD3 ENTREP2 EPAS1 EPB41L5 EPHA3 EPHB3 EPHX3 EPN3 ERICH3 ERICH5 ERLN ERN2 ESAM ESM1 ESPN ESR1 ESR2 ESYT3 ETV1 EXOC3L1 EXTL1 EYA1 EYA2 F12 F2RL2 FABP6 FADS1 FAH FAIM2 FAM107A FAM131B FAM13C FAM162B FAM167A FAM169A FAM171B FAM177A1 FAM181A FAM216B FAM222A FAM227A FAM229B FAM43B FAM47E FAM81A FAM81B FAM89A FANCG FANK1 FAP FASLG FASN FAT2 FBLN2 FBLN5 FBLN7 FBXL13 FBXL2 FBXL22 FBXO15 FBXO16 FBXO32 FBXO36 FBXO41 FBXW9 FCER1A FCER2 FCGBP FCGR2B FCHO2 FCN3 FCRL2 FCRL5 FCRLA FCRLB FDCSP FERMT1 FFAR4 FGF1 FGF12 FGFR3 FGFR4 FGL1 FGR FHAD1 FHDC1 FHL2 FHOD3 FIBCD1 FKBP11 FKBP5 FLACC1 FLNC FLT3 FMO1 FMO5 FNDC1 FNDC11 FNDC4 FNDC5 FOLR3 FOXA2 FOXC1 FOXJ1 FOXL1 FOXO6 FOXP3 FREM1 FREM2 FRMD5 FRMD6 FRMPD2 FRZB FSIP1 FST FSTL3 FSTL4 FUT1 FUT2 FUT8 FXYD4 FZD3 FZD4 FZD5 GAB2 GABRP GAL3ST1 GALNT13 GALNT14 GALNT15 GALNT17 GALNT18 GALNT6 GAMT GAP43 GAS2L2 GATA2 GBP6 GCNT3 GCSAM GFOD1 GFRA1 GFRA3 GGH GGT1 GGT6 GGTLC1 GGTLC2 GINS1 GIPC2 GIPR GJB2 GJB3 GJB4 GJB5 GKN2 GLB1L GLB1L2 GLB1L3 GLDN GLI1 GLI2 GLT8D2 GLYATL2 GNA14 GNAL GNAO1 GNB3 GNMT GOLGA7B GOLM1 GOLT1A GP9 GPA33 GPBAR1 GPC3 GPHA2 GPIHBP1 GPM6A GPM6B GPR162 GPR18 GPR4 GPR85 GPR87 GPT GPX2 GPX3 GREM2 GRHL1 GRIA1 GRIA3 GRIK5 GRIN3B GSDMC GSDME GSTA2 GSTA3 GTF2H2 GTF2IRD1 GTSE1 GYG2 GYPC GZMA GZMH H1-3 H1-5 H2AC12 H2AC8 H2BC10 H2BC18 H2BC5 HAAO HABP2 HAGHL HAL HAPLN2 HAPLN3 HAS2 HDC HECW2 HELLS HERC3 HES2 HHAT HHATL HHLA2 HIF3A HILPDA HIP1 HJURP HLA-DOA HLA-DOB HMCN2 HMGB3 HMGCR HMGCS1 HMMR HNF1B HNF4G HOATZ HOGA1 HOPX HOXA5 HOXC4 HOXD8 HPCAL1 HPGD HPGDS HPN HPSE2 HR HRC HRH1 HS6ST2 HSD11B1 HSD17B13 HSD17B14 HSD17B2 HSD17B6 HSH2D HSPA12A HSPA12B HSPB3 HSPB7 HTR2A HTR3C HYAL1 HYAL2 HYDIN IBA57 IBSP ICA1L ICAM2 ICOSLG ID1 IDI1 IFITM1 IFNGR1 IFT172 IFT22 IFT27 IFT38 IFT56 IFT81 IFTAP IGDCC4 IGF1 IGFALS IGFBP2 IGFBP4 IGFBP7 IGFL1 IGFL2 IGLL5 IGSF9 IGSF9B IKZF2 IL11 IL13RA2 IL17RD IL18R1 IL18RAP IL1R2 IL1RN IL2RA IL2RB IL2RG IL33 IL33R IL4I1 IL5RA IL7 IL7R INAVA INF2 INHBB INMT IP6K3 IPCEF1 IQCH IQCK IQGAP3 IQUB IRAG1 IRF4 IRF6 IRF9 IRS2 IRX1 IRX2 IRX6 ISLR2 ISM1 ISYNA1 ITGA10 ITGA11 ITGA2B ITGA7 ITGB1BP2 ITGB4 ITGB7 ITGB8 ITGBL1 ITIH5 ITLN2 ITM2C ITPRID2 ITPRIPL1 IVL IZUMO1 JCAD JCHAIN JSRP1 KANK3 KATNAL2 KCNA5 KCND3 KCNE4 KCNF1 KCNH3 KCNJ11 KCNJ12 KCNJ16 KCNK2 KCNMA1 KCNMB2 KCNMB4 KCNN2 KCNN3 KCNN4 KCNRG KCNS1 KCP KCTD1 KCTD14 KDM5D KERA KHDRBS3 KIAA1549 KIAA1755 KIAA2012 KIF11 KIF19 KIF1C KIF20A KIF21A KIF24 KIF26B KIF2C KIF4A KIF6 KIF9 KIR2DS4 KL KLF15 KLHDC9 KLHL13 KLHL32 KLHL4 KLK10 KLK11 KLK12 KLK13 KLK14 KLK7 KPNA7 KRT1 KRT14 KRT16 KRT17 KRT23 KRT5 KRT6A KRT6B KRT75 LAG3 LAIR2 LAMA2 LAMA3 LAMB1 LAMC3 LAMP3 LAMP5 LARGE2 LAX1 LCA5 LCA5L LCK LCN2 LDB3 LDHD LDLR LDLRAD1 LDLRAD4 LEF1 LEFTY2 LEKR1 LEMD1 LEP LGALS2 LGALS4 LGALS7 LGALS7B LGI2 LGI3 LGR4 LGR6 LGSN LIF LIFR LILRB4 LIMCH1 LIMS2 LINGO1 LLGL2 LMCD1 LMNTD1 LMO7 LMTK1 LMTK2 LNX2 LOC102723996 LOC400499 LONRF3 LOXL1 LOXL2 LOXL4 LPAR3 LPL LRGUK LRP2 LRP2BP LRRC10B LRRC15 LRRC17 LRRC18 LRRC23 LRRC27 LRRC32 LRRC34 LRRC4 LRRC43 LRRC46 LRRC49 LRRC4C LRRC51 LRRC55 LRRC56 LRRC63 LRRC71 LRRC73 LRRC74B LRRIQ1 LRRK2 LRRN1 LSS LTA LTB LTBP1 LTK LURAP1 LUZP2 LXN LY6D LY6H LY9 LYPD1 LYPD2 LYPD3 LYPD6B MACF1 MACROD2 MACROH2A2 MAK MAMDC2 MAOA MAP1A MAP2 MAP3K19 MAP3K21 MAP3K7CL MAP4K2 MAP6 MAPK10 MAPK15 MAPK4 MAPK8IP1 MARCHF10 MARCHF4 MARCKSL1 MASP1 MAT1A MATN3 MB MCCC1 MCHR1 MCIDAS MDFI MDH1B MDK MEDAG MEFV MEGF9 MEI1 MEIG1 MELK MEOX1 MEX3A MFAP2 MFAP3L MFSD2A MGAM MGARP MIXL1 MKNK2 MKX MLF1 MLPH MME MMP1 MMP10 MMP11 MMP12 MMP13 MMP16 MMP24 MMP25 MMP3 MMP7 MND1 MNS1 MOK MORN2 MORN5 MOXD1 MPIG6B MPO MPP2 MPP3 MPPED2 MPST MRLN MROH9 MS4A1 MS4A15 MS4A2 MS4A3 MS4A8 MSLN MSMB MSMO1 MT1G MTARC1 MTTP MUC13 MUC16 MUC20 MUC21 MUC4 MUC5AC MUC5B MUCL1 MUCL3 MUSK MVD MXRA5 MYB MYBL1 MYBL2 MYBPC3 MYBPHL MYCBPAP MYH11 MYL4 MYMX MYO10 MYO1C MYO7B MYOCD MYOM1 MYRF MYZAP MZB1 N4BP3 NAALADL2 NAP1L3 NAT1 NAT14 NBEA NCAM1 NCAPG NCAPH NCCRP1 NCKAP5 NCMAP NCOR2 NCR1 NCR3LG1 NCS1 NDC80 NDRG4 NEBL NECAB1 NECTIN1 NECTIN4 NEDD9 NEK10 NEK11 NEK2 NEK5 NELL2 NES NET1 NEURL1B NEXN NFATC2 NFATC4 NFE2 NFE2L3 NGEF NGFR NHERF2 NHLRC4 NHS NID1 NIPAL4 NKD1 NLGN2 NLGN3 NLGN4X NLGN4Y NLRP12 NLRP3 NLRP6 NME5 NME9 NMNAT2 NNMT NOS2 NOSTRIN NOTCH4 NOVA1 NOVA2 NOXO1 NPHP1 NPM2 NPNT NPPA NPR1 NPR3 NPTX2 NQO1 NR0B2 NR4A3 NREP NRG2 NRG3 NRGN NRIP2 NRIP3 NRXN2 NRXN3 NSG1 NSUN7 NT5E NTF3 NTN1 NTRK1 NTRK2 NUDT10 NUF2 NUGGC NUP62CL NWD1 NXF3 OASL OCLN ODAD1 ODAD2 ODAD3 ODAD4 ODAM ODF2L OGN OLAH OLFM4 OLFML2A OLFML2B OMG OPLAH ORM1 ORM2 OSBPL3 OSBPL6 OSCP1 OSGIN1 OSGIN2 OSR2 OTUB2 OTX1 OVCH2 OXER1 OXTR P2RX5 P2RY10 P2RY6 P3H2 P3H3 P4HA3 PACRG PADI4 PAEP PAK1 PAK3 PAMR1 PAPPA PAPPA2 PAPSS2 PAQR5 PAQR7 PARD6B PARD6G PAX5 PAX9 PBK PBLD PCDH1 PCDH12 PCDH7 PCDHAC1 PCDHAC2 PCDHGC3 PCP4 PCSK1 PCSK1N PCSK9 PCYT1B PDCD1 PDCD4 PDE10A PDE3A PDE7B PDGFRA PDGFRL PDK4 PDLIM3 PDLIM4 PDP2 PDZD2 PDZD4 PEAK3 PEBP4 PECAM1 PEG10 PENK PERP PFKFB2 PFKP PFN2 PGC PGM2L1 PGM5 PHACTR1 PHACTR3 PHLDA1 PHLDB3 PHYHIP PI15 PIERCE1 PIERCE2 PIF1 PIH1D2 PIK3R6 PIM2 PIP5K1B PITX1 PKDCC PKHD1L1 PKIB PKN1 PLA1A PLA2G12B PLA2G1B PLA2G2D PLA2G3 PLA2G4F PLA2G7 PLAAT3 PLAG1 PLAU PLCB4 PLCD4 PLCH2 PLD4 PLEK2 PLEKHA4 PLEKHG4B PLEKHG6 PLEKHG7 PLEKHM3 PLEKHS1 PLIN2 PLIN5 PLK1 PLK2 PLLP PLN PLP1 PLPP2 PLPPR3 PLPPR4 PLVAP PLXDC1 PLXNA4 PMCH PMEL PMEPA1 PNCK PNMA8A PNMT PNOC PODNL1 PODXL2 POF1B POPDC3 POSTN POU2AF1 POU2AF3 PPARG PPARGC1B PPFIA2 PPFIBP1 PPIL6 PPL PPM1E PPM1J PPOX PPP1R12B PPP1R14A PPP1R14C PPP1R1A PPP1R36 PPP1R42 PPP2R2B PPP4R4 PRDM1 PRDM8 PREX1 PRKCE PRKCZ PRKG2 PRMT8 PRODH PROK2 PROM1 PROM2 PROSER2 PRR15 PRR16 PRR18 PRR29 PRR36 PRRG3 PRRT2 PRRT3 PRRX1 PRRX2 PRSS1 PRSS12 PRSS2 PRSS22 PRSS8 PRTFDC1 PRTG PRTN3 PRUNE2 PRX PSCA PSD PSD3 PTCH2 PTCHD4 PTCRA PTGDR PTGDS PTGER1 PTGER3 PTGES PTGFRN PTH1R PTHLH PTPN21 PTPN7 PTPRB PTPRG PTPRM PTPRQ PTPRT PTPRZ1 PTTG1 PVR PYGM PZP RAB11FIP1 RAB17 RAB26 RAB36 RAB6B RAB7B RAB9B RABL2A RAD51B RAD54L RADIL RALGPS2 RAMP1 RAMP3 RAP1GAP RAPGEF5 RAPH1 RASAL1 RASD2 RASL10B RASSF6 RASSF8 RBM20 RBM24 RBMS2 RBP2 RBP5 RCAN2 RCOR2 RD3 REC8 REEP1 REEP2 REM1 RENBP RET RETREG1 RFX3 RGCC RGMA RGS1 RGS13 RGS22 RGS4 RHBDL1 RHBDL2 RHEBL1 RHEX RHOBTB2 RHOH RHOV RHOXF1 RHPN1 RIBC1 RIBC2 RIIAD1 RIMKLA RIMS4 RIPOR1 RMI2 RNASE2 RNASE3 RND2 RNF128 RNF150 RNF182 RNF207 ROBO1 ROBO4 ROPN1B ROPN1L ROR1 RP1 RPGRIP1L RPS6KA2 RPS6KA6 RRAD RRM2 RS1 RSPH1 RSPH10B RSPH10B2 RSPH14 RSPH4A RTKN2 RTN4RL1 RUBCNL RUNDC3B RUNX2 RUVBL1 RXFP1 RXRG S100A12 S100A2 S100A8 S100A9 S1PR1 SAA4 SACK1A SACK1D SAMD11 SAMD5 SASH1 SAXO2 SAXO4 SAXO6 SBK1 SCAMP5 SCARA3 SCD SCEL SCG2 SCG5 SCGB1A1 SCGB2A1 SCGB3A1 SCGB3A2 SCN1A SCN4B SCN7A SCUBE3 SCX SDC1 SDK2 SDS SEC14L2 SEC14L3 SEC14L4 SEL1L3 SELENOW SELP SEPTIN3 SEPTIN5 SERPINA6 SERPINB13 SERPINB3 SERPINB4 SERPINB5 SERPIND1 SERPINE2 SERPINF1 SERPINF2 SERPINI1 SERPINI2 SERTAD4 SERTM1 SESTD1 SFRP1 SFRP2 SFRP4 SFRP5 SFTA2 SFTPA1 SFTPA2 SFTPB SFTPC SFTPD SGCG SH2D1A SH2D3C SH3BGR SH3BP5 SH3GL2 SH3GL3 SHANK3 SHCBP1 SHE SHF SHISA2 SHISA3 SHISAL1 SHMT1 SHROOM2 SIDT1 SIGLEC10 SIGLEC11 SIGLEC12 SIGLEC15 SIK1 SIRAL2 SIRPG SIT1 SIX4 SKA1 SKA3 SLAMF1 SLAMF7 SLAMF8 SLAMF9 SLC10A4 SLC11A1 SLC14A1 SLC18A2 SLC19A3 SLC1A1 SLC22A15 SLC22A4 SLC23A1 SLC25A18 SLC26A9 SLC27A2 SLC27A3 SLC28A3 SLC29A2 SLC29A3 SLC29A4 SLC2A1 SLC35F2 SLC39A4 SLC39A8 SLC3A2 SLC44A4 SLC44A5 SLC45A3 SLC4A11 SLC4A3 SLC4A4 SLC4A5 SLC4A8 SLC51A SLC52A1 SLC5A5 SLC5A9 SLC68A1 SLC6A1 SLC6A20 SLC6A4 SLC7A11 SLC7A7 SLCO1C1 SLCO2A1 SLCO4A1 SLCO4C1 SLFN13 SLIT2 SLITRK6 SLN SMCO3 SMIM1 SMIM22 SMIM5 SMKR1 SMO SMOC1 SMOC2 SMOX SMPD3 SMPX SNAP25 SNCAIP SNX22 SNX24 SNX25 SORCS2 SORT1 SOSTDC1 SOWAHA SOX15 SOX2 SOX21 SOX4 SP140 SP6 SPA17 SPACA9 SPAG16 SPAG17 SPAG4 SPAG6 SPAG8 SPATA18 SPATA4 SPC25 SPDEF SPEF1 SPEF2 SPEG SPIB SPINK1 SPINK5 SPIRE1 SPMIP6 SPNS3 SPOCD1 SPOCK1 SPOCK2 SPOCK3 SPP1 SPRED3 SPRR1B SPRR2D SPRR2F SPRY4 SPRYD7 SPTBN1 SPTBN2 SQLE SRCIN1 SRGAP3 SRI SRPX SRRM3 SRSF12 SSC5D SSH2 SSPN SSTR1 ST6GAL2 ST6GALNAC1 ST6GALNAC3 ST8SIA1 STAB2 STAP1 STAP2 STARD13 STARD8 STAT4 STC2 STEAP1 STEAP3 STK32B STK33 STMN2 STMN3 STMND1 STOML3 STOX1 STRA6 STUM STX3 STXBP6 STYK1 SUGCT SULF1 SULF2 SULT1A1 SULT1A2 SULT1C4 SULT1E1 SUN2 SUSD2 SUSD4 SV2A SV2B SVEP1 SYDE2 SYN2 SYNDIG1 SYNGR1 SYNJ2 SYNPO2 SYNPO2L SYPL2 SYT12 SYT15B SYT8 SYTL1 SYTL2 TAC1 TACC2 TACR1 TAGLN3 TAL1 TAMALIN TBX1 TBX2 TBX3 TCEAL5 TCEAL7 TCF21 TCF7 TCTN1 TCTN2 TDO2 TDRD10 TDRD9 TEAD4 TEK TEKT1 TEKT2 TEKT3 TEKT4 TENM4 TENT5B TENT5C TESC TESPA1 TEX26 TEX9 TF TFAP2A TFAP2C TFF1 TFPI TGFBI TGFBR2 TGFBR3 TGM1 TGM3 THAP2 THBS2 THBS4 THSD7B TIGD4 TIGIT TIMD4 TIMP3 TIMP4 TIPE1 TJP1 TLCD2 TLR4 TM4SF19 TMEM100 TMEM121 TMEM130 TMEM132D TMEM139 TMEM150B TMEM156 TMEM158 TMEM176A TMEM176B TMEM190 TMEM204 TMEM212 TMEM217 TMEM229A TMEM231 TMEM236 TMEM245 TMEM270 TMEM35A TMEM40 TMEM45A TMEM59L TMEM67 TMEM79 TMEM97 TMEM98 TMPRSS4 TMSB15A TMTC1 TNC TNFAIP6 TNFRSF13B TNFRSF17 TNFRSF18 TNFRSF19 TNFRSF21 TNFRSF25 TNFRSF9 TNIP3 TNN TNNC1 TNNI2 TNNT2 TNNT3 TNS2 TNS4 TOP2A TOR4A TOX2 TP53AIP1 TP53INP1 TP63 TP73 TPBG TPPP3 TPSAB1 TPST2 TPX2 TRAF5 TREM2 TRERF1 TRIB3 TRIL TRIM17 TRIM2 TRIM29 TRIM36 TRIM45 TRIM55 TRIM59 TRIM6 TRIP13 TRO TROAP TRPC3 TRPM6 TRPS1 TRPV4 TRPV6 TSGA10 TSHZ2 TSNAXIP1 TSPAN1 TSPAN11 TSPAN19 TSPAN2 TSPAN33 TSPAN6 TSPAN8 TTC16 TTC21A TTC23L TTC29 TTC39A TTC6 TTK TTLL10 TTLL6 TTLL9 TUB TUBA1A TUBB1 TUBB2B TUFT1 TUSC3 TVP23A TWIST1 TWIST2 TXNRD1 TYMS UBASH3A UBE2C UBXN10 UCN2 UGCG UGT1A6 UHRF1 ULBP1 ULBP2 UNC13B UNC13D UNC5CL UPK3A USH1C USHBP1 USP13 USP2 USP53 VANGL2 VASH2 VAT1L VCAM1 VEGFD VEPH1 VGLL1 VGLL3 VILL VIPR1 VNN2 VPREB3 VSIG10 VSIG4 VSNL1 VSTM2L VTCN1 VWA1 VWA3A VWA3B VWA7 VWCE WASF3 WDR38 WDR49 WDR54 WDR72 WDR86 WDR90 WDR93 WEE1 WFDC10B WFDC12 WFDC2 WFS1 WHRN WIPF3 WNK2 WNT10A WNT10B WNT4 WNT5B WRAP53 WSCD2 WWC2 WWC3 XG XIRP1 ZAP70 ZBBX ZBED2 ZBP1 ZBTB16 ZBTB32 ZBTB7C ZCCHC18 ZDHHC19 ZFHX2 ZFP92 ZMAT3 ZMYND10 ZMYND12 ZNF154 ZNF214 ZNF273 ZNF385B ZNF385D ZNF423 ZNF436 ZNF440 ZNF467 ZNF469 ZNF474 ZNF521 ZNF683 ZNF711 ZSCAN4 ZWINT
